Source: Rummagene, which extracts columns of genes from supplementary tables. Genes are given as human symbols even where the study used another organism, and not in the table's order.

Genes (12): CD19, CD14, CD8A, CD33, FCGR1A, MME, CD7, CD4, NCAM1, KIT, ANPEP, CD34
Column: mjhid-11-1-e2019017.nxml--Antibody
Caption: by CD33 in 17.9% (n=49/273) cases. CD13/CD33 co-expression was seen in 11.3% (n=31/273) cases (**Table 4**)  Overall expression of common antibodies in different subtypes of acute leukemiacMPOCD34HLA DRCD13CD33CD117CD19CD10cCD3CD4CD8CD7CD14CD64CD11bCD11cCD56

Paper: PMC6402547
